Source: Rummagene, which extracts columns of genes from supplementary tables. Genes are given as human symbols even where the study used another organism, and not in the table's order.

Genes (2253): PHACTR1, BTBD3, SBF1, ZRANB1, SPIRE2, NFE2L2, TSR1, SIX1, ARHGEF35, POFUT2, CLN3, FER1L6, H3C13, VPS18, ETNK1, KHDC4, ATP6V0D1, KIFC2, GRK4, TRMT61A, PTAFR, CPA3, CD69, MAK, SIRT1, CHD1, CHRM4, SLC38A4, UBE2D1, RNF169, DENND4A, FIGN, USP16, RAPSN, ARHGAP32, DAD1, REM2, FAM222A, RABGGTB, RRP15, GNPNAT1, MIPEP, PSMC3IP, STIM2, DDX3X, PRDM4, EIF4A3, BMP4, GTF3C4, PODNL1, ELOA, OSBPL8, C3orf38, CCDC137, NEU1, IDI2, KDM6A, LURAP1L, NFKBIB, PTER, NPC1, NAPG, ESM1, MITF, DBR1, CNPPD1, CACHD1, BMP2K, MIGA1, TRAM1, FASTKD5, SPIN4, CCL16, ATF7IP2, SLC8B1, PMCH, ZNF420, LMTK2, AFF4, CHM, SLC30A1, UBE2D3, ENTPD7, RSRC2, DYNLT3, SPRY2, HES7, RNF133, PSMD12, SPRED1, GAREM1, MAP3K2, GRAMD1C, ITSN2, ZNF431, C21orf91, PPAT, ZBTB16, BMP2, MYDGF, CBARP, HM13, MFAP1, MASP1, GCC2, IGF1R, CTNNAL1, DERL3, TRMT6, SYCP3, TMEM214, OR1F1, SLC4A7, PMAIP1, LUM, TLK2, PXT1, MON1A, JKAMP, NUS1, THSD7A, BEND7, TCP11L1, CACUL1, GNAL, GFPT1, IL33R, GK, BRPF1, ZNF407, ENTREP1, NUP153, HSD17B11, INPP4B, MANSC4, TFRC, EGR1, HYCC2, RASSF9, H2BC15, ADCY7, RAD9B, MOB4, ATP8A1, SNX2, KLF15, DNAJB11, WDR1, BACH2, AIMP1, BATF3, ZC2HC1A, ESF1, XRN1, IL18, ARHGAP21, RBMS3, CXCR6, CHKA, DDAH1, TMEM74, KHDC1, HECTD2, NSD3, CCNJL, HLTF, POLR3F, PMM1, PDCD5, IL1R2, DDX27, ARK2N, ZNF569, ETV1, BLZF1, NUDCD1, GCNT4, GPATCH2, PUM3, CCDC116, TSC22D2, LRRC2, PROB1, PPP1R15B, GOLGA3, RPL21, NME1-NME2, NOVA1, KLF5, TPBG, TTLL4, RGMB, KANK1, RBL1, PIP5K1A, INA, DNTTIP2, GMFB, NAF1, RP2, ASH1L, ITPRIPL2, ACVR2A, SLC19A1, OTUD7B, AREG, SPAG1, DACH1, HIVEP1, MAMDC2, CCDC82, PAQR4, EMC6, HEXIM1, GPR150, MARVELD2, NANOS3, TAF9, SPRY1, SPTY2D1, PLEKHA5, GPR3, BLOC1S6, SNORC, CDK17, PPRC1, PDE4B, UTP25, PPIF, ZNF765, ZFP36, SFXN1, HEATR5B, HSPA4, UBE2W, ROR1, IFT25, NPAS3, LRRC58, PRDM10, NID2, NEK10, CABLES2, NXT1, ARL8B, GTF2B, KLHL28, WSB2, SMARCA5, ATG5, CDK8, ZNF578, KCNS3, NR1H2, CNKSR3, RAB5IF, KIAA0232, STX1A, STIP1, MMP23B, RASL11A, ATP11B, OVCA2, FICD, RAB3GAP2, SLBP, PTPRR, PPP1R15A, HSPB9, AHI1, EXO5, USP46, ABHD4, STARD13, KCNJ2, DNAJA1, PKP2, LAMTOR5, C19orf47, IFRD1, SERP1, TUBGCP4, DBNDD2, PIK3CB, DEGS1, ZNF267, CHAC2, RRAGD, FAM86B2, TRAPPC2B, ARIH1, LRRC69, NSMCE3, SYNE2, FLACC1, PHOSPHO2, TUBA4A, CCDC74A, AOPEP, UBN2, PROX1, HSDL1, UBAP2, ATP6V1G1, ZNF704, GET4, MICB, COA7, DUSP14, ZNF707, FAM219A, GAB2, LAMA1, IAH1, DNAJC6, ADGRL4, STON1-GTF2A1L, COMMD3-BMI1, POMC, TDG, KCNMB4, NFKB2, SPOPL, H3C15, APOE, LRRC8E, TRIM23, KIF1B, NXF1, ZNF622, TP53RK, SMIM13, MACO1, IRS2, BRF2, DNAJB6, TSSK6, MAP1LC3A, CORO1A, SENP2, KIAA1755, SESTD1, ANGPT2, HLX, SLC12A8, CRCP, CXADR, BDP1, TOPORS, FILIP1L, DHX34, GPR37, KHDRBS3, AP3S2, PPIB, LYAR, DR1, SYT15, USP53, PRR16, GPR176, GSPT2, GPR180, H2AC11, FBXO33, TPK1, KBTBD7, ATP6V0C, BEX1, SMG8, BCL6, BRME1, CRABP2, RHEBL1, ORMDL1, DERA, RSPH3, VMA12, CALR, MBD4, RAB9A, PSMD14, ARHGEF26, UAP1, KCNS1, NUAK1, CCNO, HIVEP2, SIRT7, ILRUN, GBX2, STAMBPL1, SDC4, SLC38A6, TSPAN12, ABCA6, GLCCI1, CLEC12B, ACRV1, AP3D1, SPATA2L, SUPT6H, ACYP1, CD276, FDX2, NIPA1, SLC35G1, GOLGA7, MTF1, ABCB1, CDR2L, ZNF654, IGHMBP2, HTR7, CHRNE, EPS8, HSD17B2, ZNF354B, H2BC13, PTGER4, ESYT2, COASY, ODC1, SLC49A4, SEC23B, MGST1, STAM, RAD9A, ATG2B, NTN1, ARHGAP42, GNG5, SLC35E3, STX18, CTR9, GLRX2, TSKS, CFAP20, RRAD, UBE2V2, RPEL1, DNAJB14, ARHGAP39, AFG2B, ZNF416, RO60, HES4, RUSC2, MINDY2, CD36, RAB35, WHR1, PHLPP2, P3H2, POLR3D, EFNA5, CTNS, C1QTNF4, INHBA, HOXC10, ATP2C1, STAG1, ARRDC3, SLC17A9, NEDD4L, PPM1K, IL12A, ULBP1, CCDC47, AHCTF1, TMTC2, MOSPD1, BPGM, TIMM44, FEM1C, APAF1, HBEGF, CACYBP, PGM3, RCAN1, SNX8, BTG3, CDKN2AIP, HOXD1, PDGFRL, RGL1, ODR4, C19orf25, ZNF274, KAT2B, DNAJB2, CDK20, ANKRD49, SPDYE1, ANXA1, SLC60A2, VPS4B, TNPO3, MAP3K5, INSR, SPATA2, ADM2, NUP58, LONRF1, EMC7, NF1, TGFBR3L, ZNF677, GPR75, NABP1, CAB39L, ITPRIPL1, SUGT1, IL13RA2, PCDH19, SLC9B1, ATAD3B, ZNF410, SIK2, GRHL1, CPTP, GABARAPL2, PAQR3, DNER, CRY1, TNFSF13B, AIFM2, ETF1, NIFK, STC2, CERS6, IGF2, ZNF91, DDHD1, WDCP, SPDYE5, MAFG, OPTN, NOP10, MTHFD2, SLC6A15, FARSA, MFSD1, CDC73, WDR55, DUSP1, BACH1, STRAP, SELENOM, H2BC12, KDM7A, ZNF503, WDR47, KCTD9, EIF5A2, SNRNP70, R3HCC1L, LY6G5B, SCGB3A1, TRMT10C, ZNF669, TTC1, ZNF415, DENND1B, HMCES, CLPX, FAHD1, ZNF804A, POP7, ZXDC, CASP7, CEP85L, PSMC4, ARID3A, UBR4, VWDE, PPARG, SGMS2, SALL4, KLHL21, ANKRD46, CD37, CORO2A, LARP1B, EDEM1, USP31, TICAM1, PRSS53, CLEC4M, CASZ1, LIN52, AKT3, HS6ST2, CDK7, AHSA1, CDC34, PM20D2, TP53BP2, ETV5, PLEKHB2, MMGT1, AKR1C2, CCDC9, SLC31A2, NOXO1, VEGFC, RIC8A, CCDC85A, MELTF, MCM6, LRIF1, MAP3K7CL, ZNF484, ZNF778, ZMYND19, NTN4, MAK16, RRP7A, NEDD1, ARSJ, TNFRSF12A, TP53INP2, CENPT, TIMM29, CAMK2D, LNPEP, AOX1, HUS1B, ZNF335, NANS, ST7, ZHX1-C8orf76, KCNK1, PXK, NRTN, RHPN2, GTF2H2, EMP2, MBNL1, ZBTB21, TEKT2, GRPEL2, ATP6V1H, TGFB2, CADM1, PABPC4L, PAPSS2, PALLD, MFAP3, MEI1, TBC1D19, FNIP2, RMC1, CD83, PDE4D, TNFRSF11B, GEM, TNFRSF21, TBC1D15, CAP2, POLR3A, PIM1, PPP2CB, OSGIN1, MAN1A1, C8orf76, ATAD2, CPNE8, CCDC59, CDKL1, ORC5, C2CD4B, ATXN7L1, LETM1, H4C8, SEPTIN5, FAM228A, GAPVD1, BNIP1, LRRC59, DMTF1, THBD, PRKAB2, PDE3A, TMEM47, FOSB, RPF1, ZNF800, WTIP, CFL2, SEPTIN3, PEG10, TMEM38B, EMG1, TMED7-TICAM2, ZNF69, KCNJ15, C9orf72, PSG1, RAB18, PHF1, TOR1B, MPP7, GREB1L, SLC25A51, TMF1, DNAJC9, ELOF1, PLEKHA1, UBAP1, BLTP3B, AGO3, UBE2N, NOCT, SCN10A, USP47, RAMAC, FBXO45, GTF2A2, OTUD3, COCH, WDR74, FAM241B, RNF157, PPIAL4G, SMAP1, NCEH1, PGM2L1, SLFN13, CSGALNACT2, UBA6, CASTOR2, HSP90AA1, RAP1B, ZNF367, EAF1, SIX4, DDX52, CYP2D6, NAGS, KDELR2, XIRP2, SETBP1, MAN1A2, AGFG1, CACNA2D1, SLC25A38, TMEM106A, CYLD, NCR3LG1, PSMD9, NIP7, ZBTB5, DTNA, NAT1, TMIE, HERC4, LMAN1, ZNF232, SLC22A31, PSEN2, DDX10, FADS3, ARID3B, CDYL, BBX, CCNDBP1, RNASE6, NLRC4, WDR33, AQP11, HDAC9, KBTBD3, AMPH, FZD1, ULBP2, PGAM2, METTL2A, TNFRSF19, KCNMA1, ZNF568, SLC41A2, TMEM87A, POLR2C, PRKAA2, MDFIC, ALG2, SDHAF2, ALCAM, VPS13C, ATG12, VN1R1, WASL, ATL3, MYPN, SYVN1, SNX9, ZNF474, TXLNB, LRRC37B, POLR1F, IQCC, PRR15L, TXNDC11, YJEFN3, CDH15, KLHL2, CYSTM1, ZNF829, LAT2, RDH10, LIN37, IL31RA, LGR4, EIF3J, CGAS, RNPS1, FOXP1, SYNPO2, APC, ATXN2, CEBPD, ZMYND10, RPA4, IMPA1, FTSJ3, PPP2R5B, VOPP1, MPHOSPH8, ZNF649, TEX12, NOX4, DIPK2A, TERF2IP, ATP2A1, RBM7, DOCK11, IKZF5, TMED9, RAPH1, GFI1, CRELD2, TENT4B, RIMS1, EOLA2, GEMIN7, EIF1AD, NOLC1, RUNDC3B, GAB1, PPP2CA, RELN, FKBP14, ANKRD13C, ZNF670, HERC5, PKD1, SIAH2, DLK2, PHLDA2, C1orf115, SNX4, RNF111, SEL1L, MESP1, CDCA7L, RARB, ADK, C3orf52, BAK1, KBTBD11, FARP2, GMNN, PDE5A, GNAI1, CCBE1, RPN1, ATXN1L, SNTA1, N4BP2L1, SGPL1, ADCY9, CD2AP, SACK1G, CRLF3, ZNF791, ORC4, DDIT3, WDR53, PRKACB, ALG5, RERE, TOP3A, NCLN, TNFRSF10A, GLUD1, ATG16L1, LYSMD2, ADGRA3, ZCCHC8, ATF6, SSR1, SLC7A6OS, C8orf88, HDIP1, ZNF200, CCNI2, TMEM135, TVP23B, DUSP16, HSPA13, YTHDC1, PDIA6, CYTH1, SLAIN1, FBXL12, SEC24C, NECAP1, CCDC117, PLCXD2, PTPN7, SDF2, ZFYVE16, DCN, CDK2, ZNF746, TPRG1L, STX11, SACS, FAXC, FABP5, CYBRD1, FRRS1, HOMER1, ANKRD39, OTUD1, STT3A, SLC9D1, CEP170B, ATP6V0E1, CASP3, CA5B, SAR1B, CHCHD3, RFX3, LNPK, CNST, PAPPA, NHLRC2, ATP6V1B2, PRPS1, KLHL13, NOP16, NPTN, FUT4, UGCG, KIF21A, MARS2, MAN2A1, COA8, TMED7, LYSET, DSN1, ANO4, FGD4, PPP1R9A, HACE1, PHF3, ZNF587B, GLRB, RSPH9, CLDN23, TMEM70, DDI2, NRG3, NR4A1, LIN7A, ZNF878, DDX31, DYNLRB1, ACAP2, C15orf61, ZDHHC23, SLC10A3, ACP7, GLIS3, TMOD1, CIMIP2A, ZRSR2, YRDC, CGA, NPW, STK3, SMCHD1, CPEB2, ZNF461, USP38, MRM3, CDKL5, SLC16A7, MAD2L1BP, CARD6, KLHL15, GALR2, TAF1B, CDADC1, LONP1, MAP1LC3B2, ZNF808, HAGH, ZDHHC2, FAM222B, NCOA3, ABCA4, LETM2, TDRD7, RNF148, ENO2, GNA13, PRSS1, UBR2, SPMAP2L, CBX4, ZSCAN9, ZCCHC7, HOXA6, IL15, LEPROT, ATP6V1D, TMEM50B, ZFHX4, ZNF844, NUPR1, ZNF382, TMED2, ABHD3, GAL, AUTS2, GK3, ATG101, DNAJC1, TCF7, ARHGDIG, ERRFI1, SOWAHC, FOXP2, MICOS10-NBL1, TTI2, H3C4, CLU, UGDH, GCH1, FNIP1, EDNRB, ANKRD30BL, RTCA, BYSL, DDR1, LACTB2, LONP2, FAM221A, RNF19A, MAFF, UTP3, PDF, CMC2, LHX4, GPHRA, WNT2B, ELOC, LYG1, C2CD4A, PPP3CC, FGF5, ZBTB34, RIPK2, CHORDC1, DCLK2, SLC6A8, LCOR, CDYL2, VPS53, NPTX2, SLK, ZNF749, SMPDL3A, SEC11C, PIP4K2C, MAP6D1, GJC2, ATG3, HAUS3, NANP, PDXK, MERTK, PRELID3A, CTPS1, ATP6V1C2, PRDM2, SLCO3A1, TXN, DNASE1L2, ADPGK, CCL20, OASL, MNAT1, FERMT2, ACBD5, DEPP1, ZUP1, OSGIN2, KITLG, KMT5A, BLOC1S4, UIMC1, KLHL17, MYL11, RGS20, ZNF90, KIAA1958, SEC61G, SARAF, SLC10A6, ADM, XRN2, PPP2R1B, CBX7, GPR75-ASB3, SUN1, PCDH17, RIMS2, PLCB1, FOSL2, SLC35B1, SPATA13, TTLL7, AGPAT5, DZIP1L, GPBAR1, CDC14A, DOLPP1, YPEL5, FOXO1, HSPE1, ZDHHC7, TEC, SMCR8, SEMA6D, PCYT1A, TCP1, RNF6, ENHO, TBX3, MEGF9, LOX, RHBDF1, VCPKMT, NAV3, ATXN10, PPP1R12A, TVP23C, DNAJC3, SPATA4, ELL3, ZNF493, GPRC5B, NUDT19, LRP12, MET, NPAT, SACM1L, CHMP4B, ZDHHC18, TP73, PELO, NEXN, PDHX, TNFRSF10D, HS6ST3, SLIT2, IRF6, NUCB2, API5, RASSF8, AADAC, C17orf67, NETO2, PHTF2, SDF2L1, CEP76, MYO6, POPDC3, ZPR1, FAM13A, RABGAP1L, MTMR7, SLC26A11, CDH12, FPGT-TNNI3K, B4GALT4, FHDC1, FZD5, CATSPERT, AMMECR1L, GPR137C, TAF5L, TBC1D4, DSEL, OLFM2, UBE2E2, GADL1, PPP3R1, RIT1, ZSWIM5, ARID1B, TIMM22, PALS1, DPF1, TBXAS1, SLC20A2, SLC40A1, PNO1, NMD3, KIDINS220, PNPLA8, DONSON, FKBP4, KIAA0513, SSR3, FBXO31, ESS2, CCDC186, TIGD3, RNF212, ZNF317, UQCC4, ATL1, ALAS1, FBXO10, ASAH2B, CLDN14, POTEJ, ZFAND5, RRP8, TMEM123, DHDDS, LRRC3, MCOLN1, TBXA2R, RAPGEF6, SELENOW, AGMO, ACVR1, KLHL35, UBR1, TTC7A, PHF7, QNG1, MAPKAPK5, PNP, HACD1, ZNF221, COQ10B, HAT1, CUZD1, ARSK, LTO1, ADRB1, RRP12, HSP90B1, FKBP11, ATP6V1C1, ARG2, RLIG1, TMEM115, IPMK, SS18L1, H2BC11, PDS5B, SLC35D1, SECTM1, MSANTD4, MAP1A, ATAD3A, ZNF134, PDGFRA, DGKE, RBM19, MED17, TSSC4, MMS22L, EIF2S1, DAGLB, BORCS8-MEF2B, PLA2G15, ACTR5, ID2, FOXN2, INSIG2, SELENOK, SLC52A2, SUCO, MLX, IL6R, NKX2-5, SPCS3, AVIL, SNAI2, ENOPH1, TSPAN8, BHLHA15, CCDC93, SUPT3H, AIDA, DYNC1I1, ACOT4, OSBP2, TIPIN, MAGT1, CD274, LHB, RABGEF1, PIP4P1, SRP19, SLC3A2, ZNF143, PANX1, FBXW10B, TMEM144, WHAMM, TMX4, FAM162B, SDE2, MYO1D, CHMP1A, LPAR1, CYB5R1, UTP18, SGTB, ANG, FBXO30, LRRC42, MME, NRK, ERBIN, C19orf12, NOP58, MESD, TMEM191C, USP42, CST6, LAMTOR3, DNAJB9, YTHDF3, CCNT2, SLFN11, ATOSA, KATNAL1, SLC1A4, DPH3, WNT9A, LUC7L2, PCDHB10, FEM1A, FNDC8, DHRS9, CISD2, ERLEC1, EHD3, PALMD, H2AC19, MMP10, HSPA1A, ZFY, TIMM17A, SLC35G2, COL24A1, LIG4, CCT2, PIGA, CFHR1, SOD2, ZNF470, NAP1L2, CATSPERQ, ATP1B1, YWHAH, SLC1A1, SLC17A5, H3C14, LRWD1, NOL7, BRI3BP, MOSPD2, NKAPL, TRAPPC14, INAFM1, MED31, SYDE1, SLC13A3, C19orf18, UPF3B, MLANA, TMEM161B, TANGO2, RRAGC, BCL2, ATP6V1E1, CSNK1G1, RNF125, SMAP2, CAV2, ATP2A2, MIER3, COBLL1, VPS26C, RRN3, SMG5, PPP1R3F, ZNF324, CDK2AP2, SRXN1, SLC19A2, PCSK5, RNF126, H2AC13, RAI2, PFDN2, TIPARP, KCMF1, POLD3, CD55, MSTO1, ZNF207, MANF, SCARF2, PGAM4, TSPAN13, ARHGAP12, SEMA3A, SART3, PANX2, PLAC8L1, CREM, SCAF4, AXIN1, CCL5, HAPSTR1, PCDH9, CAP1, MALT1, SCAMP3, DYNC1LI2, CCDC68, ZNF397, LARP4, RHBDD2, CATSPERZ, DDX55, LRRK2, C9orf43, SPIRE1, INTS12, H4C14, RNF168, MEOX2, HSPH1, STK38, TPPP3, KDM5D, VMP1, LINS1, MRPL58, CCSER1, FASTKD1, HMGXB3, ZNF28, ATXN7, VDAC2, RBBP6, ZNF655, IRAG2, STARD5, MORC3, ZNF316, SFT2D2, KLHL18, VRK3, ASNSD1, NALCN, PPCDC, NAA16, SYNGR3, CITED2, RBMXL2, MAP4K5, CGRRF1, MYB, TMEM11, ABI1, THEM4, SAMD8, CLEC2B, TMEM200B, DHX37, F8A1, GAK, EIF1AY, TNFSF9, MOXD1, GTF2F2, KCTD3, PPP2R3A, ERCC3, PDRG1, CHST7, DPCD, CLIP1, UBE2B, SLC25A25, PTS, TMEM41B, SURF4, SLC7A2, RASD1, WTAP, C1QL1, GMPPB, SEC61B, CEMIP, ZW10, DACT1, GTPBP4, BCO2, TMEM154, SLC36A1, H2AC18, AGMAT, RALGAPA1, FAM177A1, ZNF24, MEIOC, ARID5B, PTGES3, RNF4, AGL, SLC2A13, ZFP82, ZNF718, ZC3HAV1, DNAJA4, PTGFR, PON3, BRIX1, EEF1E1, MIXL1, KBTBD2, FZD9, C1S, MFSD2A, ORC1, DDX3Y, ZNF483, TMEM208, HAS3, ANKRD18A, RIBC2, SLC9B2, SPRED2, SCML2, CPEB4, CADPS2, OTOGL, SPPL2A, SERINC1, LRRC66, H4C15, ATP6V0B, TUSC3, EVI2A, SGCE, DCP1A, HELB, HAUS2, NUFIP2, ZNF365, VPS37A, NKIRAS1, EIF2AK2, CCN2, DOHH, DVL1, ZBTB43, BTG1, RASGRF2, TMED5, CSPG5, ALG11, GLA, TRAF2, ARHGEF28, PLCD1, SPP1, CYTH4, MCUB, SBDS, CNIH1, BLOC1S5, EED, BSDC1, CCDC62, METTL3, C11orf91, COA6, TUFT1, LMF2, AKAP12, DNAJB7, NF2, GFPT2, TMBIM1, CAND1, XBP1, CEBPB, CXCR4, ZNF35, HTATIP2, TRPV2, SCUBE1, HCFC2, CCDC86, OVGP1, LRRTM2, SLC39A4, USP54, CDC37L1, TYMP, GPN2, GJA1, HSPA5, ING2, TMEM33, FAM24B, STIMATE-MUSTN1, RIOK3, ANKRD37, ZNF256, MRTO4, PI4K2A, SMURF1, CXCL8, CLIC2, MTRF1L, ABHD17C, GALK2, SLC27A4, MTMR2, FGFR1OP2, OSBPL3, RNF103, SERINC5, UBQLN1, WWP1, SLC25A33, NEFM, KCNE5, ISG20L2, CASP12, ALG12, OSBPL6, RMDN3, TMEM168, ZSCAN26, HYOU1, TUT7, RIOK2, GMEB1, ANKRD54, SLC39A6, CDRT4, RFX2, HSPA14, IGFBP3, CAPN10, BAIAP3, EME2, SGK3, BMPR1B, JAM3, UFM1, EID3, BNIP3, VIT, SCNM1, HES6, SLC25A28, ASAH2, SNRPA1, SEC24A, HSPA9, ADIPOR1, HUS1, JMJD6, TPST1, DOT1L, GBE1, C2CD2L, RSPO3, RGPD2, HGF, RICTOR, PURA, PPP4C, PITPNM1, PLAGL1, SUZ12, CTU1, SNCA, TMCC2, BAG4, SELENOS, KIAA1328, TMTC1, ITGAV, ZNF665, LRCH2, RB1, PPARA, NIPAL1, IBTK, C17orf107, ASIC3, MTMR9, CHAC1, ANKRD20A1, TNFRSF10B, ZNF394, AKR1C1, HTR1D, DHX36, BCL2L11, C10orf88, ACOT9, GDI1, ARL8A, MYO1E, CRYBB2, PDE12, SIGLEC16, ARHGAP5, NT5C3A, UPF1, ASB6, FAM184A, PIK3CA, CTSV, SLC16A6, SPDYE2, TMEM39A, PGAP6, CCL23, AMBP, DEPDC7, SLC6A13, ATG4D, PVR, PRDM1, IL20RB, EMILIN2, RBM15, CRELD1, GABRE, RCE1, TYRP1, KIF17, SPDYE2B, SLC66A1, ZFAND2A, MAP3K1, SLITRK4, SAT1, NNMT, RBM33, NR2C2AP, MED25, MROH6, RNFT1, KCNAB3, SERAC1, SF3B4, ANKRD18B, ELOVL4, ZNF708, ZNF121, MAST2, SPEN, CCNE1, SDC2, ARL4D, FRS2, ATP2B1, ERN1, VASN, WLS, RAB21, EPHA5, CDC25A, SEC62, HERC1, GLRX3, KBTBD8, STBD1, SETSIP, ISOC1, CDKN2B, STT3B, OGFRL1, DDX21, ALKBH1, SYNM, RBM24, LRCH1, NUP50, C1QL3, ZNF229, SFMBT1, ATP6V1F, ALX1, PYGO1, FTSJ1, WNK3, NCK1, HSPD1, NCDN, ZCCHC4, CCNJ, ACSL1, ELL2, CSPP1, C1QTNF9B, PRDM8, TULP2, CIMIP2B, RAB11FIP1, ADCY1, AXIN2, MTDH, ZNF460, CHSY3, TMEM167B, RNGTT, KLC2, KYNU, ZNF880, CDK11B, COPS2, CRPPA, UBE2M, GPR157, SPATA25, E2F6, NECTIN3, MMP7, ERP44, PRR4, FAM174C, KLRF1, ZNF557, GAN, PTCH2, NOP2, SLC12A4, DAPK2, MAP4K3, NXPH3, SLC12A2, IDH3A, EML1, KLHL41, OSTM1, CDIP1, METRNL, CLDND1, LYSMD1, PDIA4, VGLL3, CELF2, PDZD8, RAB3IL1, PIP4K2A, IPPK, GCLC, PRELID3B, ABCF1, PHACTR2, INF2, SLC15A4, VCPIP1, LRRC57, FSTL3, PHF13, SRP54, CKB, FST, PLN, MAL2, FRAS1, ARL16, CORO6, AKR1C3, AKAP8, RGS2, MSH6, KANTR, DUSP10, DOCK7, COXFA4L3, PAWR, CBLL1, MAP2K1, TRMT5, IGFBP1, MAFK, PKN2, MAPK6, RALGPS2, CCDC32, FAM3C, TMEM222, HEG1, HTT, CNOT9, MIS12, PDE7A, SECISBP2L, JAZF1, S1PR3, BCL2L2, COX19, WDR76, ADPRS, FOXA1, GCA, EZH2, ZBTB41, RTL5, RSBN1L, ITPKA, COLEC12, NSUN2, SNCAIP, SIPA1L1, RNF217, EIF2B2, DRC2, C3orf70, HIPK3, NEGR1, ZNF638, MCTP1, CBLB, TBPL1, ZNF845, FBXL6, ATG4B, CLK3, NIBAN1, TFG, SLC61A1, HSPA8, GOLGA4, RBM14-RBM4, C18orf54, ZNF543, TDP2, AUP1, C6orf58, RTN3, KLRK1, TOR1AIP2, KLF6, MICU1, MACIR, RPS19BP1, SNAPC1, DIO2, SCO2, DUSP2, ANKRD52, BMAL2, ARHGAP45, TEAD3, THAP1, BEND3, NDUFAF4, SRPRB, NCOA1, YKT6, KTI12, SRPRA, SLC1A5, SPATA7, C8orf44-SGK3, EXOC8, PCDHB2, C1GALT1, PRPF4, SLC7A11, NFKBIZ, RADIL, OGFOD1, CDR2, CNIH2, EIF2AK3, AHR, TFPI2, ATP10D, TAS2R14, BAZ1A, THAP6, DDRGK1, FAM111B, ATAD1, RAD54L2, HSPA2, CA13, KCNMB3, TLR1, CHCHD10, ZNF548, DIAPH2, MFSD12, H2BC5, CUL1, NFIL3, CEP295NL, CHPT1, PRKD1, TRIM11, ANTXR2, MMP1, ATP6V1A, TXNRD1, BEX5, LYSMD3, PLPP1, COL12A1, VCAM1, CASP9, ZC2HC1C, HIC2, ZNF600, DERL2, MFSD6, RNF25, C9orf40, KPNA1, PCDHGA4, KCNJ12, HOXA1, NBEAL1, SOCS4, UBE3A, RUNX1, AGAP1, ITGB1BP2, KLF3, GABARAPL1, EMC3, RTN4, HMGN4, RANBP17, SYDE2, BRAF, CTSB, MEGF10, DUSP8, ZNF408, GOLT1B, TRIM36, CCDC127, OCLN, GDAP2, PTRH2, PDIA3, CERS2, SLC26A6, PLAG1, SLC25A19, TMCO1, KLHL23, CHIC2, LZTS3, CREB3, SLC33A1, PACC1, CDK5R1, SNX30, ERO1A, ITPKC, H2AC8, DLST, TMEM120A, FYB1, MEMO1, RAD21L1, SLC38A5, OSER1, BICD2, DPP9, FAR1, SLC30A7, SPMIP6, HOXA4, KRTCAP3, TSTD1, RGCC, DHRS13, HERPUD1, TAPT1, FLCN, TNFRSF10C, RPTOR, PHRF1, STK17A, AGO2, TCAF2, RAB23, SNX24, CYCS, SLC35A3, PDCD6IP, RPGR, PAX9, CLPTM1, HOPX, CEP97, S1PR4, RUBCN, PIGH, ZNF777, PLXNA1, MBIP, NR4A2, BCL2L10, ZNF281, RGS17, FOS, GADD45G, MAP3K20, PIGL, DAAM1, STAG2, POU4F1, C4A, N4BP1, TPGS2, PHKG1, TAF13, MOAP1, CCDC142, TSLIG1, UBALD2, MIER2, SRFBP1, SHISA3, CRIP1, ZBTB37, USP15, A1BG, GPR135, COL25A1, TOB1, PBX3, SLC67A2, APCDD1L, ADAT3, TMX2, PLD6, PREX2, CD24, TRMU, SH3GLB1, RND3, RBMXL1, SEC24B, APOD, ACBD3, ARL6, LMBRD2, PDGFC, RASSF1, RGPD8, HYPK, PREB, SPATA6, RAE1, CCT8, IMP3, RUNDC1, POPDC1, LAMA2, ZIK1, BNIP2, NT5C2, ITGB8, RAPGEF2, TENT5A, F3, CCNE2, PCDH10, YIPF1, RBM14, AATF, ZNF468, CTC1, TTC39B, CATSPERE, UBE2J1, CCN1, SYT1, SAFB2, STK4, GCNA, OSBPL10, CLPTM1L, ERO1B, TMEM45B, CEBPG, CHML, SPNS1, PGF, RHBDL1, KREMEN2, AK6, EAF2, PDLIM5, NKX3-1, ZGLP1, ATF3, NPAS1, FOXD2, CHRNA1, MS4A6A, ZFP28, PDE1C, YOD1, TSC1, TYRO3, JMJD1C, DCAF12L1, TPPP, AMIGO3
Column: mmc4.xlsx-Sheet1-Unnamed_2

Genes (83): CYTL1, ESM1, ITGA10, ANGPT2, SULF2, DHCR7, RFLNB, PXDN, MYO1D, SERPINE2, FGF16, RCAN1, MTHFD2, WARS1, PTPRM, UACA, LSS, IFI6, ADGRF5, CCN1, SLC7A7, MVD, TFPI2, NEDD4L, CD34, PSAT1, ITGA6, PALD1, FABP4, A2M, NT5E, NID2, OGFRL1, ATF4, VASH1, ANGPTL2, TMEM63B, DUSP1, DDIT3, VWF, KITLG, PLXNA2, MRC2, ACSS2, FAM89A, PMCH, ST3GAL6, TM7SF2, SERINC2, IL3RA, ATP1B1, NPC1, CXCR4, APLN, DYSF, IL4R, PHLDA1, DTNBP1, KANK3, ADAMTS4, PDGFB, CBS, ICAM1, SLC7A5, IGF2R, ORAI3, COL4A1, CD55, ADGRL2, AFAP1L1, ACAT2, GADD45B, MMP14, TRIB3, EHD3, SPRY4, TMEM140, TP53INP2, COL4A2, TSPAN15, ANTXR1, ANKRD1, PCDH12
Column: mmc5.xlsx-Sheet1-Unnamed_2

Genes (76): NUSAP1, HMGN2, TUBA1C, DKC1, MCM5, TGM2, PPIL1, LMNB1, RRM2, CCNB2, CCNB1, RPL22L1, DLGAP5, PAICS, CCDC86, PCNA, TPX2, PLK1, CEP55, DNAJB4, TK1, CCNA1, VEPH1, CLDN11, MTUS1, RPL21, UBE2C, PPIH, LMNB2, GLIPR1, HTR1B, HSPD1, PTTG1, H2AX, TYMS, NCAPD2, ECI2, PROCR, TACC3, KRT18, SMC4, TUBA1B, HMOX1, PTX3, CAVIN2, ADGRG6, LYPD1, PRC1, TMPO, TUBB4B, FOXM1, CSE1L, CDK1, SNRNP25, DTYMK, AXL, H2AZ1, COL8A1, RRM1, TOP2A, PHF19, DKK1, CDC20, ZWINT, EBNA1BP2, CKS2, LDHA, MCM3, FLRT2, TFPI, BMX, HMGB3, CTNNAL1, HMGB2, CKS1B, KCTD12
Column: mmc5.xlsx-Sheet1-Unnamed_9

Genes (127): NSUN2, ANGPT2, DERA, SPRY1, MCTP1, ZNF28, CTU1, SPCS3, FABP5, SOD2, IL33R, GRAMD1C, CAP1, DAPK2, RAPGEF2, SLC10A6, VEGFC, HUS1, CASP7, ESM1, LAMTOR5, UIMC1, AIDA, WDR1, NTN4, VDAC2, TBC1D19, CTSB, NOX4, ZNF267, MYO6, ZFP36, PAPSS2, CCDC68, OSBPL10, CDC34, PTRH2, CHAC1, CACYBP, GAB1, C3orf38, HMGN4, PDE4B, PALMD, RGS20, TPST1, DPCD, PIK3CA, MYO1E, USP31, PLEKHB2, PDLIM5, IRF6, RALGPS2, TIMM22, COL12A1, EIF2AK3, OPTN, SPRED2, ATP6V1H, PRR16, JAM3, HERC1, HEG1, ZBTB16, KHDRBS3, MAFF, JAZF1, ARID3A, SNCAIP, TNFRSF10C, OGFRL1, KCNMB4, NF2, CDKL1, MMP10, MFSD1, PGM2L1, ITPKC, BPGM, EEF1E1, CDK17, KLHL35, API5, DCN, SUPT3H, DNAJC6, VPS4B, KCNJ15, PCDH10, CBLB, SLC40A1, TICAM1, RGCC, GNA13, SLC1A1, CASP12, TMEM154, TMOD1, CHCHD3, FER1L6, TCP11L1, GABARAPL2, PDE1C, RNF19A, AKAP12, KLF6, CDC14A, RNF125, KCNS3, SEMA6D, MFSD6, RGL1, ARHGAP21, CITED2, FOS, VPS18, ABCA6, CCDC86, VGLL3, ADK, CXCL8, PCDH19, CD55, RPF1, BCL2, CCNJL
Column: mmc7.xlsx-Sheet1-Unnamed_2

Paper: PMC10914484 (part 1 of 2)
